Gene lists read by software from the paper's tables and supplementary files (Rummagene). Names were converted to human gene symbols, whatever the organism studied; row order is not kept.

Genes (10): CELF4 GPR35 GSTP1 CAT SLC28A3 UGT1A6 RARG CBR3 SULT2B1 HAS3
Column: pharmaceutics-15-02712.nxml--Locus
Caption: changes in signal transduction, cell cycle regulation, mitochondrial function and cellular transport, were identified (**Table 1**)  Genetic variants associated with Anthracycline sensitivity in pediatric oncologic patientsRARGCBR33′ UTR of ABCC1SULT2B1RAC2 subunit of NADPHCATGSTP1GPCR35HAS3CELF4SLC28A3 locusUGT1A6SLC28A3GPR35

Paper: PMC10747387
